Source: Rummagene, which extracts columns of genes from supplementary tables. Genes are given as human symbols even where the study used another organism, and not in the table's order.

Genes (72): ALDH3A1 ALDH3A2 APP AQP5 ARL4A ATF3 ATF4 ATP1B3 BPIFA1 BPIFB1 C12orf57 CAVIN1 CAVIN2 CBR1 CCN1 CCN2 CD44 CLSTN1 COL7A1 CYP1B1 DKK3 DST DUSP6 EEF1D ETS2 F2R F3 FABP5 FHL2 FOS FTH1 FTL GPR155 IER2 IER3 IFITM1 IFITM2 IL33 JUN KRT15 KRT17 KRT5 LAMB3 MSMB MUC5AC MYL12A NPM1 NTS PDLIM1 PERP POSTN PPIA PRNP RPL3 RPLP0 RPS2 RPS3A RTN4 SLC6A6 SLITRK6 SUMO2 THSD4 TIMP3 TP63 TPM1 TPM4 TSC22D1 TXNIP UBC VMP1 ZFP36L2 ZFYVE21
Column: 12931_2020_1442_MOESM3_ESM.xlsx-Sheet1-Unnamed_2
Caption: Additional file 3

Genes (17): B2M BICDL2 C3 CP GDA LCN2 LTF LYPD2 MT-ND3 MUC5B PIGR RHOV SAA2 SCGB1A1 SCGB3A1 SLPI TNFAIP2
Column: 12931_2020_1442_MOESM3_ESM.xlsx-Sheet1-Unnamed_5
Caption: Additional file 3

Genes (79): ADIRF AKR1C2 ALDH3A1 AQP3 AQP5 ATF3 ATP1B3 BPIFA1 BTG2 CAVIN1 CAVIN2 CCN1 CCN2 CD44 CYP1B1 CYP24A1 CYP26A1 DUSP6 EEF2 EGR3 EMB ERRFI1 F3 FOSB FTH1 FTL GPX2 H3-3A HPGD IER2 IER3 IVNS1ABP JUN KRT15 KRT17 KRT18 KRT5 KRT8 LAMB3 LGALS7 LGALS7B LY6D MIF MT1X MUC5AC MYL12A NIPAL2 NME2 NTS NUPR1 PERP PLPP5 PPIA PPP1R15A PRDX1 RNF39 RPL18A RPLP0 RPS18 RPS19 RPS2 RPS26 RPS3A S100A10 SERPINB11 SERPINB13 SERPINB3 SFRP2 SNX31 TACC1 TACC2 TIMP3 TPM1 TPM4 TSC22D1 TSPAN1 TXNIP UGT2A1 VMP1
Column: 12931_2020_1442_MOESM3_ESM.xlsx-Sheet1-Unnamed_7
Caption: Additional file 3

Genes (82): ABHD2 ACTB ACTG1 AKR1C2 ALDH3A1 ANXA2 AQP5 ATF3 BTG2 CAVIN2 CCN1 CD44 CEACAM5 CHST9 CYP1B1 CYP24A1 CYP26A1 DPYSL3 DUSP6 EGR1 ERRFI1 F3 FTH1 FTL GAPDH GCLC GLTP GPX2 GSTP1 H1-0 H3-3A H3-3B IER2 IER3 JUN KRT17 KRT18 KRT8 LGALS3 LY6D MIF MSLN MT-CO1 MT-CO2 MT-ND4L MT-ND5 MT1X MYL12A NME2 NQO1 NTS NUPR1 PERP PLAAT4 PPIA PPP1R15A PRDX1 RNF39 RPL18A RPLP0 RPLP1 RPS18 RPS2 RPS23 RPS26 RPS5 SELENOW SERPINB1 SERPINB11 SERPINB13 SERPINB3 SFRP2 SH3BGRL3 SLC25A25 SQSTM1 SUMO2 TSC22D1 TSPAN1 TXN TXNIP VMP1 ZSCAN31
Column: 12931_2020_1442_MOESM3_ESM.xlsx-Sheet1-Unnamed_12
Caption: Additional file 3

Genes (32): ACTG1 AGR2 ALDH3A1 ANKRD36C ANXA2 B3GNT6 BPIFB1 CD24 CD55 CEACAM5 CEACAM6 CXCL17 CYP1B1 EZR FTH1 FTL FXYD3 GSTP1 HSPB1 JUN KRT18 KRT8 MUC5AC NUCB2 PSCA PTMA RPS6 S100A6 TPM3 TPT1 TSPAN1 WFDC2
Column: 12931_2020_1442_MOESM3_ESM.xlsx-Sheet1-Unnamed_17
Caption: Additional file 3

Genes (29): ABCA13 ALCAM ANKRD12 B2M CD74 CX3CL1 CXCL1 CYP4B1 ECHDC2 EPB41L2 H4C3 HLA-DRA HS3ST1 IL4R ITGA2 KRT19 MT-ATP6 MT-ND3 OSBPL6 PIEZO2 PIGR RPL30 RPLP1 RPS29 SAA1 SCGB1A1 SCGB3A1 SLITRK6 SLPI
Column: 12931_2020_1442_MOESM3_ESM.xlsx-Sheet1-Unnamed_20
Caption: Additional file 3

Genes (80): ABHD2 ADH7 AGBL3 AKR1B10 AKR1C1 AKR1C2 AKR1C3 ALDH3A1 BAIAP3 CABCOCO1 CALM1 CALM2 CBR1 CCDC190 CCDC191 CDHR3 CES1 CFAP298 CFAP300 CFAP36 CIB1 CIMAP1B CROT DNAJB4 DNER DSTN DTHD1 ELF3 EZR FTH1 FTL GCLM GPX2 GSN GSR GSTA1 GSTA2 HSPD1 HTATIP2 IQCE KRT8 LDLRAD1 LRRC49 MAP1A MAP1B ME1 MUC12 MUC5AC MUCL1 NAA20 NBL1 NICOL1 NQO1 NUDC PRDX1 PRKCB PSCA PTMA RSPH10B2 RSPH3 S100A10 SAMD15 SERF2 SOD1 SPA17 SPAG9 SPP1 TALDO1 TKT TMEM190 TMEM213 TPPP3 TSPAN1 TUBA1A TUBB4B TXN TXNRD1 UBB UCHL1 UPF1
Column: 12931_2020_1442_MOESM3_ESM.xlsx-Sheet1-Unnamed_22
Caption: Additional file 3

Genes (210): ADAM28 ADH1C ADH7 ADIRF AGR2 AKR1C1 ALDH2 ALDH3A2 ANOS1 AOPEP AQP3 AQP5 ARID5B ASPH ATP12A BCAM BCL6 BEND5 BICDL2 BTF3 C19orf33 C3 CAVIN2 CCND1 CD82 CD9 CEBPD CERT1 CFH CHD3 CHST9 CLCA2 CLDN1 CMYA5 CPD CSTA CTSB CTSD CX3CL1 CXCL1 CYB5A CYP2B6 CYP2J2 DAPL1 DHCR24 DSP DST ECE1 EGFR EGR1 EHF EIF3E ELAPOR1 ELF3 EMP2 EPAS1 EPHX1 EPS8L1 ERBB3 F3 FAM107A FAM3D FGFR3 FLRT3 FMO2 FOS FOXA1 FOXN3 FXYD3 GABRP GALNT6 GK5 GLUL GMNN GRAMD2B H1-0 HES1 HES4 HOOK1 HOOK2 HSPB1 ID1 IGFBP3 IL33 IL6ST INSR ITGA2 JUNB JUP KIAA1217 KLF5 KLK11 KRT15 KRT17 KRT19 KRT5 KRT7 KRT8 LAYN LDLRAP1 LGALS3BP LIMA1 LMNA LMO3 LMO4 LMO7 LPP LRIG3 LTBR LTF MDK MECOM MET MGST1 MIMS2 MPZL2 MRTFB MT-CO3 MT-ND4L MT1X MUC1 MUC5B MYH14 MYOF NDRG2 NET1 NFIA NOP53 NR4A1 NTS PAX9 PERP PIGR PKP4 PLS3 PRDX6 PRSS23 PTMS PTN PTPRZ1 RAB13 RABGAP1 RACK1 RAI14 RASSF6 RASSF9 RGS12 RHOV RPL10A RPL12 RPL15 RPL29 RPL3 RPL34 RPL4 RPL5 RPL6 RPL7 RPL7A RPL8 RPLP0 RPLP1 RPS12 RPS18 RPS2 RPS24 RPS3A RPS4X RPS6 RPS8 RSL1D1 RUNX1 S100A14 S100A2 SCGB1A1 SCGB3A1 SCNN1A SELENOP SEMA5A SERPINB13 SERPINB3 SERPINB4 SERPINF1 SLC12A2 SLC15A2 SLC25A6 SLC31A1 SLC38A2 SLC4A4 SLITRK6 SLPI SMARCA1 SOCS6 SOX2 SOX4 SPARCL1 ST6GALNAC1 STEAP4 TACSTD2 TCEA3 TFDP2 TMT1A TNFSF10 TNNT3 TP63 TRIM29 TSC22D1 TSPAN8 UAP1 ZFP36L1
Column: 12931_2020_1442_MOESM2_ESM.xlsx-Sheet1-Unnamed_3
Caption: Additional file 2

Genes (277): A4GALT ABO ADAM28 ADGRF1 ADH1C AGR2 AKR1C1 AKR1C2 ALCAM ALDH1A1 ALDH1A3 ALDH2 ALPL ANKRD36C ANPEP ANXA2 AQP3 AQP5 ASAH1 ASPH ASS1 ATF3 ATP12A ATP2C2 ATP8B1 B4GALT5 BAG1 BCL6 BHLHE40 BICDL2 BMPR1B BPIFA1 BPIFB1 BTG2 C19orf33 C3 CAMK1D CAPN13 CCDC186 CCND1 CCNO CD55 CD81 CD82 CD9 CDC42BPA CEACAM6 CERT1 CFB CFD CFH CHL1 CHP2 CHPT1 CLCA2 CLDN4 CLDN7 CLIC6 CLINT1 CLU COXFA4L3 CP CPD CRACR2B CST3 CSTA CSTB CTNND1 CTSB CTSC CX3CL1 CXCL1 CXCL17 CXCL2 CXCL6 CXCL8 CYP2A13 CYP2B6 CYP2F1 CYP2J2 DHCR24 DHX29 DSP DTX4 DUSP1 DUSP5 ECE1 EHF ELAPOR1 ELF3 EMP1 EMP2 EPAS1 EPS8L1 ERBB3 ERN2 F3 FABP5 FAM107A FAM3D FGFR2 FGFR3 FMO2 FOS FOXN3 FRMD4A FUT2 FXYD3 FYB2 GABRP GDA GGT6 GK5 GLUL GPRC5A GRAMD2B GSTP1 HEBP2 HES1 HES4 HMGB3 HNMT HOOK2 HSPB1 ID1 IDH1 IER3 IGFBP3 IL1R1 INSR KIAA0319L KIAA1217 KLF5 KLK10 KLK11 KRT18 KRT19 KRT4 KRT7 KRT8 LCN2 LMO4 LMO7 LPP LTF LY6E LYN LYPD2 MAFF MAL2 MDK MECOM MET MGST1 MIDN MPZL2 MT1E MT1G MT1X MT2A MT3 MTUS1 MUC1 MUC16 MUC4 MUC5B MYH14 NCOA7 NDRG2 NET1 NFIA NFKBIA NFKBIZ NHERF2 NR4A1 NR4A2 NTS OAT PDLIM5 PHACTR2 PI3 PIGR PIM3 PLAC8 PLCE1 PLEKHS1 PLK2 PLPP2 PLXNB2 POR PPM1L PRSS23 PTGES PTGFR PTTG1IP RAI14 RARRES1 RASSF9 RBM47 RDH10 RHOB RHOV RIMS1 RNF145 RRBP1 S100A14 S100A6 S100A9 S100P SAA1 SAA2 SAT1 SCGB1A1 SCGB3A1 SCNN1B SCNN1G SDC1 SDC4 SDR16C5 SELENBP1 SEMA3A SERPINB11 SERPINB2 SERPINB3 SERPINB4 SGK1 SGSM2 SH2D4A SLC12A2 SLC15A2 SLC16A9 SLC26A2 SLC34A2 SLC44A2 SLC4A4 SLC5A8 SLC6A14 SLCO4C1 SLITRK6 SLPI SMARCA1 SMIM31 SOD2 SORD SOX4 SPINT1 ST6GAL1 ST6GALNAC1 STEAP4 STK38 TACSTD2 TCF4 TET2 TGM2 TM4SF1 TMEM205 TMEM213 TMEM45A TMPRSS4 TNFAIP2 TNFRSF14 TNFSF10 TOB1 TRIM2 TSC22D1 TSPAN8 TXN UGT2A1 UPK1B VMO1 VMP1 VSIG2 VTCN1 WFDC2 WNK2 XBP1 ZFP36L1
Column: 12931_2020_1442_MOESM2_ESM.xlsx-Sheet1-Unnamed_6
Caption: Additional file 2

Genes (340): AADAC ABHD2 ABO ACSL3 ADGRF5 ADRA2A AGR2 AGR3 AKAP1 AKR1C1 ALCAM ALPL ANG ANK3 ANXA3 AQP5 ARFGEF3 ARFIP2 ARHGAP40 ARHGEF28 ARMCX3 ATF3 ATP2C2 ATP8B1 AUTS2 B4GALNT3 B4GALT4 BACE2 BAIAP2 BCAS1 BMPR1B BPIFB1 BRI3 BTG2 BTNL9 C16orf89 C1GALT1 C1orf21 CALU CAMK1D CANT1 CAPN8 CAPN9 CCDC80 CCL28 CD151 CD164 CD302 CD55 CD63 CDC42EP5 CDK2AP2 CEACAM5 CEACAM6 CES1 CHAD CHN2 CHP2 CHST6 CKAP4 CLCA2 CLDN10 CLDN22 COBLL1 COL1A1 CP CPD CRACR2B CREB3L1 CREB3L4 CRYM CST3 CTSC CXCL17 CYB561 CYP2B6 CYP2F1 CYP2J2 CYP4B1 DEFB1 DHRS9 DHTKD1 DHX35 DNAJC10 DNAJC3 DPP4 DUSP1 DUSP6 ECT2 EDEM3 EGR1 ELAPOR1 ELF3 ENTPD5 EPCAM EPHB3 EPS8L1 ERBB3 ERGIC1 ERLEC1 ERN2 F3 FAM114A1 FAM174B FAM177B FAM3D FCGBP FER1L6 FMO5 FOS FOSL2 FOXA1 FOXA3 FOXN3 FUT3 FUT6 FXYD3 FYB2 GALE GALNT12 GALNT3 GALNT5 GALNT6 GALNT7 GFPT1 GNE GNPNAT1 GOLGA2 GOLGB1 GOLM1 GPX8 GSN GSTA1 GSTA2 HEPACAM2 HERPUD1 HES1 HEXB HM13 HOOK3 HS3ST1 ICA1 IER3 IGF2BP2 IRAK3 ITPRIPL2 KCNE3 KCNK6 KDELR1 KDELR2 KIAA0319L KIF13B KLF3 KLF4 KLK11 KRT18 LCN2 LFNG LGALS9B LIPH LMAN1 LMAN2 LRP11 LRRC26 LRRFIP2 LY6E LYZ MAFF MAGED1 MAGED2 MGP MIA3 MLEC MLPH MPZL1 MS4A8 MSLN MSMB MT-ND5 MTURN MUC1 MUC16 MUC2 MUC5AC MUC5B MYO1B NBPF14 NCOA4 NEBL NHERF2 NIBAN1 NIPAL3 NOL3 NPDC1 NPNT NR4A1 NR4A2 NUCB2 ODC1 ODF2L OS9 P4HB PAM PARD3B PAX5 PDE8B PDIA3 PDIA5 PDLIM5 PDXDC1 PGRMC2 PHYKPL PIGR PKIB PLA2G10 PLA2R1 PLCB4 PLEKHA5 PLPP5 PPP1R1B PRDX4 PRSS23 PSCA PSD3 PTGFR PTPRN2 QSOX1 RAB13 RAB27B RBPJ RDH10 RGS17 RHOB RIMS1 RPN2 RRBP1 S100A14 S100P SACK1D SACK1E SANBR SCGB1A1 SCGB3A1 SCIN SCNN1A SCNN1B SDR16C5 SEC31A SEC62 SEC63 SEL1L3 SELENBP1 SERINC2 SERPINB11 SH3BGRL2 SLC12A2 SLC15A2 SLC16A9 SLC2A10 SLC31A1 SLC39A7 SLC39A8 SLC44A4 SLC4A4 SLC60A1 SLC7A2 SLC7A8 SLC9D1 SLCO4C1 SLPI SMAD9 SMIM14 SMIM31 SMPD3 SOX2 SOX21 SPDEF SPINT2 SREBF2 SSR4 ST6GAL1 ST6GALNAC1 STARD10 STEAP4 STIM2 STRA6 STXBP6 SYBU SYNGR2 SYTL2 SYTL4 TCEA3 TCF4 TENT5C TFF1 TFF3 TGM2 THRB TIMP1 TJP2 TLE1 TM4SF1 TM9SF3 TMBIM6 TMC5 TMED3 TMED7 TMED9 TMEM125 TMEM150C TMEM184A TMEM263 TMEM59 TMEM63A TMPRSS4 TNFSF10 TNNT3 TOB1 TRAF4 TRIM7 TSPAN1 TSPAN13 TSPAN3 TSPAN8 TTC3 UAP1 UCP2 UGCG UGT2A1 UPK1B VEGFA VIPR1 VMO1 VSIG2 WFDC2 WNK2 XBP1 XIAP ZG16B ZNF552
Column: 12931_2020_1442_MOESM2_ESM.xlsx-Sheet1-Unnamed_9
Caption: Additional file 2

Genes (1115): ABCA13 ABCA5 ABCD3 ABHD2 ABI2 ABITRAM ACADM ACOT11 ACTN1 ACYP1 ADD3 ADGB ADPRS AFDN AGBL2 AGR3 AGTRAP AHI1 AHNAK2 AHSA1 AK7 AK9 AKAP14 AKAP6 AKAP9 ALCAM ALDH1A1 ALDH1L1 ALDH3A1 ALDH3B1 ALMS1 ALOX15 ANAPC4 ANAPC5 ANK3 ANKFN1 ANKMY1 ANKRD18A ANKRD18B ANKRD26 ANKRD28 ANKRD36 ANKRD37 ANKRD42 ANKRD45 ANKRD54 ANKRD65 ANKRD66 ANKUB1 ANXA1 ANXA2 ANXA4 AP4M1 APOBEC4 APOD APOO APPL2 ARFGEF3 ARHGAP18 ARHGAP39 ARHGEF28 ARHGEF38 ARL13B ARL3 ARL6 ARLN ARMC2 ARMC3 ARMC9 ARMH1 ARMH4 ATF7IP2 ATP2A2 ATP2C2 ATP5IF1 ATP9A ATR ATXN2 AZIN1 B3GNT5 B9D1 B9D2 BAIAP2L1 BAIAP3 BASP1 BBIP1 BBOF1 BBS2 BBS4 BBS5 BCAS1 BCAS3 BCO2 BDH1 BEST4 BHLHE41 BNIP3 BTC BUD23 C10orf67 C10orf95 C11orf16 C11orf97 C12orf75 C16orf46 C1orf141 C1orf87 C20orf96 C21orf58 C22orf15 C2orf81 C5AR1 C5orf15 C6 C6orf118 C6orf132 C7orf57 C8orf34 C9orf72 CABCOCO1 CALM2 CALML4 CAP2 CAPN2 CAPS CAPS2 CAPSL CARS1 CAST CASZ1 CAT CATSPERD CBY1 CC2D2A CCDC125 CCDC13 CCDC138 CCDC146 CCDC148 CCDC157 CCDC17 CCDC170 CCDC171 CCDC180 CCDC181 CCDC190 CCDC191 CCDC24 CCDC28A CCDC30 CCDC33 CCDC34 CCDC39 CCDC40 CCDC57 CCDC60 CCDC66 CCDC69 CCDC74A CCDC74B CCDC78 CCDC80 CCDC81 CCDC82 CCDC88C CCL15 CCN2 CCP110 CD164 CD164L2 CD24 CD38 CD59 CDC14A CDC16 CDH1 CDHR3 CDHR4 CDKL1 CDS1 CENPF CENPM CEP112 CEP120 CEP126 CEP128 CEP135 CEP162 CEP19 CEP290 CEP41 CEP43 CEP44 CEP57 CEP78 CEP83 CEP89 CEP97 CERKL CERS4 CERS6 CES1 CES2 CES4A CETN2 CFAP100 CFAP107 CFAP119 CFAP126 CFAP144 CFAP157 CFAP184 CFAP206 CFAP210 CFAP221 CFAP251 CFAP263 CFAP276 CFAP298 CFAP299 CFAP300 CFAP36 CFAP43 CFAP44 CFAP45 CFAP46 CFAP47 CFAP52 CFAP53 CFAP54 CFAP57 CFAP58 CFAP61 CFAP65 CFAP69 CFAP70 CFAP73 CFAP74 CFAP77 CFAP90 CFAP91 CFAP95 CFAP96 CFAP99 CFDP1 CFLAR CGN CHLSN CHMP2A CHMP5 CHORDC1 CHST6 CHST9 CIB1 CIBAR2 CIMAP1B CIMAP3 CIMIP1 CIMIP2B CIMIP5 CIMIP6 CIRSR CKB CLBA1 CLDN3 CLDN4 CLHC1 CLIC6 CLIP1 CLMN CLTA CLU CLXN CNTD1 CNTRL COA3 COBL COL21A1 COL28A1 COPRS COQ4 COX17 CPLANE1 CRACDL CRIP2 CROCC CROCC2 CSPP1 CSTPP1 CTNNAL1 CTSH CTSS CTXN1 CYB561 CYP4B1 CYSTM1 DALRD3 DAW1 DAZAP2 DBI DCBLD2 DCDC1 DCDC2B DDAH1 DEGS2 DENND6B DEUP1 DGKH DHRS9 DHX32 DHX40 DHX57 DIAPH2 DIXDC1 DLEC1 DMD DMKN DNAAF1 DNAAF10 DNAAF11 DNAAF2 DNAAF3 DNAAF6 DNAAF8 DNAH1 DNAH10 DNAH11 DNAH12 DNAH2 DNAH3 DNAH5 DNAH6 DNAH7 DNAH9 DNAI1 DNAI2 DNAI3 DNAI4 DNAI7 DNAJA1 DNAJA4 DNAJB13 DNAJC10 DNAL1 DNALI1 DNPH1 DOC2A DPCD DPY30 DRAM2 DRC1 DRC10 DRC11 DRC12 DRC2 DRC3 DRC4 DRC7 DRC8 DRC9 DSP DSTN DTHD1 DTX3 DUOX1 DUSP14 DUSP18 DYDC1 DYDC2 DYNC2H1 DYNC2I1 DYNC2I2 DYNC2LI1 DYNLL1 DYNLRB1 DYNLRB2 DYNLT1 DYNLT2B DYNLT4 DYNLT5 DZANK1 DZIP1 DZIP1L DZIP3 EBNA1BP2 ECHDC2 ECRG4 ECT2L EFCAB10 EFCAB11 EFCAB12 EFCAB6 EFHB EFHC1 EFHC2 EIF4G3 ELK3 ENAH ENDOG ENKUR ENOSF1 ENPP4 ENPP5 EPB41L1 EPB41L4A EPB41L4B EPCAM EPHX1 EPPIN ERBB4 ERGIC3 ERICH3 ERICH5 ERLIN2 ETNK1 EVI5 EXPH5 EXTL2 EZR F11R FABP6 FAIM FAM13A FAM161A FAM174A FAM177A1 FAM184A FAM216B FAM221A FAM227A FAM229B FAM47E FAM81B FANK1 FAXDC2 FBXL13 FBXL2 FBXO15 FBXO36 FBXW9 FGF14 FHAD1 FILIP1 FLACC1 FMN1 FOXA1 FOXJ1 FRMPD2 FSD1L FSTL1 FTH1 FTO FUZ FXYD3 FYB2 FZD6 GADD45GIP1 GALC GALNT3 GAS2L2 GBP3 GBP6 GCC2 GCLC GCLM GET1 GFM2 GFPT1 GIPR GLB1L GLIPR1L2 GLIS3 GLT8D1 GLYR1 GNA11 GNB2 GNS GOLGB1 GOLM1 GOLM2 GON7 GPBP1 GPR162 GPX4 GSTA1 GSTA2 GSTP1 GTF2H5 GULP1 H1-2 H2AJ HACD3 HACD4 HADH HAGHL HDGF HECTD1 HIPK1 HIPK3 HMGN3 HMGN5 HMGXB3 HNRNPF HOATZ HSBP1 HSD17B13 HSP90AA1 HSP90AB1 HSPA1A HSPA4L HSPBP1 HSPH1 HYDIN ICA1L IDS IFI27 IFI6 IFT122 IFT140 IFT172 IFT20 IFT22 IFT25 IFT27 IFT38 IFT43 IFT46 IFT52 IFT54 IFT56 IFT57 IFT74 IFT80 IFT81 IFT88 IFTAP IGF2BP2 IGFBP2 IGFBP5 IGFBP7 IGSF10 IK IL20RA IL5RA INHBB INTS3 INTU IPO11 IQCB1 IQCE IQCH IQCK IQUB IRAK1BP1 IRX3 ISCA2 ITGB8 JHY KANSL1L KATNIP KCNE1 KCNRG KCTD12 KDM1B KIAA0232 KIAA0753 KIAA2012 KIF19 KIF21A KIF27 KIF2A KIF3A KIF3B KIF6 KIF9 KLHL6 KRT23 KTN1 LAMC2 LAP3 LCA5 LCA5L LDLRAD1 LEKR1 LGALS3 LIAT1 LIMCH1 LIMS1 LLGL2 LMLN LMO2 LPAR3 LRBA LRIG1 LRP10 LRP11 LRRC10B LRRC23 LRRC27 LRRC34 LRRC36 LRRC4 LRRC43 LRRC46 LRRC49 LRRC71 LRRC74B LRRCC1 LRRFIP1 LRRIQ1 LRTOMT LXN LYRM2 LZTFL1 MACC1 MAGI1 MAK MAP1A MAP1B MAP3K19 MAP4K4 MAP6 MAP7 MAP9 MAPK10 MAPK15 MAPRE3 MARCHF10 MARCHF6 MARCKS MARVELD2 MDH1B MDM2 MEAF6 MED25 MEIS2 METRN METTL27 MFSD6 MGLL MGMT MICU1 MID1IP1 MINDY4 MIPEP MIPOL1 MLF1 MLPH MNAT1 MNS1 MOK MORF4L2 MORN1 MORN2 MORN3 MORN5 MPDZ MRNIP MRPL23 MRPS31 MS4A8 MSH3 MSI2 MSMO1 MT-ND2 MT-ND3 MT-ND5 MUC15 MUC16 MUC4 MYB MYCBP MYCBPAP MYEF2 MYH10 MYO1E MYO5C NAA38 NAALADL2 NAT1 NBEA NBEAL1 NCBP3 NDUFA2 NDUFAB1 NDUFAF3 NDUFAF6 NEBL NEDD4L NEGR1 NEIL1 NEK1 NEK10 NEK11 NEK4 NEK5 NELFE NIN NIPSNAP2 NME5 NME7 NME9 NPHP1 NQO1 NSD3 NSUN7 NT5DC1 NUCB2 NUDC NUPR1 NWD1 ODAD1 ODAD2 ODAD3 ODAD4 ODF2 ODF2L OFD1 OMA1 OMG ORAI2 OSBPL3 OSBPL6 OSCP1 OTUD1 OTUD4 OXTR P4HA1 P4HA2 P4HTM PACRG PAF1 PALLD PALMD PAPOLA PAPSS1 PCDH7 PCM1 PCNX4 PCSK5 PDCD6IP PDE4DIP PDLIM4 PEAK1 PFDN6 PFN2 PGM2L1 PGRMC1 PHIP PHTF1 PIAS3 PIBF1 PIERCE1 PIGT PIH1D2 PKIB PKIG PLAAT3 PLAC8 PLCH1 PLEKHG7 PLEKHS1 PLIN5 PLPP5 PLXNB1 PMM1 POLD3 POLR2I POU2AF1 PPIL4 PPIL6 PPOX PPP1CB PPP1R14C PPP1R15A PPP1R36 PPP1R42 PPP1R7 PPP4R1 PPP4R3B PRDX1 PRDX5 PRKAR1A PROM1 PROS1 PROSER3 PRR29 PRRG4 PRSS12 PSCA PSENEN PSMD10 PTBP3 PTGES3 PTPRF PTPRN2 PTPRT PTRH1 PXN RAB11FIP1 RAB31 RAB36 RABGAP1L RABL2A RABL2B RAD50 RAD9A RALB RALGPS2 RASAL2 RASGEF1B RB1CC1 RBM20 RBM41 RBM43 RCAN3 REV3L RFX2 RFX3 RGL2 RGS22 RHOU RHPN1 RHPN2 RIBC1 RIBC2 RIIAD1 RIMKLB RIPOR2 RNF130 RNF20 RNF32 ROMO1 ROPN1L RP1 RPA3 RPAP3 RPGR RPGRIP1L RPP38 RPS27L RPS6KA5 RRAD RSPH1 RSPH10B RSPH14 RSPH3 RSPH4A RSPH9 RUNDC1 RUVBL1 RUVBL2 RYR3 S100A11 SAMD15 SAMHD1 SANBR SARAF SATB1 SAXO2 SAXO4 SAXO6 SCAMP4 SCCPDH SCGB2A1 SCIN SCO2 SCPEP1 SDC4 SEC14L3 SECISBP2L SELENOW SEMA3C SERPINB1 SERPINB6 SERPINI2 SESTD1 SETD2 SFXN3 SGMS2 SHROOM3 SIX4 SLAIN2 SLC20A2 SLC22A23 SLC22A4 SLC23A1 SLC25A29 SLC25A36 SLC27A2 SLC2A10 SLC34A2 SLC35A3 SLC38A6 SLC44A4 SLC7A2 SLFN13 SMAP2 SMIM14 SMIM19 SMIM22 SMPD2 SMYD2 SNAPC1 SNTN SOAT1 SOD1 SORBS2 SORT1 SPA17 SPACA9 SPAG1 SPAG16 SPAG17 SPAG6 SPAG8 SPART SPATA17 SPATA18 SPATA33 SPATA4 SPATA6 SPATA6L SPATA7 SPATS2L SPEF1 SPEF2 SPICE1 SPMIP6 SPPL2B SPTBN1 SQLE SREK1 SRI SSB SSBP3 SSBP4 ST13 ST3GAL6 ST6GALNAC2 STAM2 STIM2 STING1 STK33 STMND1 STOX1 STPG1 STRBP STX2 STYXL1 SUDS3 SUGT1 SUN1 SYAP1 SYNE1 SYNE2 SYTL2 SYTL3 TACC2 TAX1BP1 TBC1D8 TBCA TC2N TCEAL3 TCEANC2 TCHP TCTN1 TCTN2 TDRP TEAD1 TEKT1 TEKT2 TEKT3 TEKT4 TEX26 TEX9 TIPE1 TJP3 TLCD2 TMBIM6 TMC4 TMC5 TMEM107 TMEM123 TMEM131 TMEM14B TMEM154 TMEM190 TMEM212 TMEM231 TMEM232 TMEM234 TMEM254 TMEM45B TMEM59 TMEM67 TMEM68 TMF1 TMT1A TNFRSF19 TOGARAM1 TOGARAM2 TOMM34 TP53BP1 TP53INP1 TPP2 TPPP TPPP3 TPR TPRG1L TRIM56 TRIP11 TRIP13 TRMT1L TRMT9B TSGA10 TSNAXIP1 TSPAN1 TSPAN19 TSPAN3 TSPAN6 TSTD1 TTBK2 TTC12 TTC16 TTC21A TTC21B TTC23L TTC29 TTLL10 TTLL3 TTLL5 TTLL7 TTLL9 TUBA1A TUBA4B TUBB4B TUBGCP2 TULP3 TUSC3 TXLNB TXNRD1 TYMP UACA UBAC1 UBE2H UBL3 UBN2 UBXN10 UBXN11 UCP2 UFC1 UGDH ULK4 UNC119B UNC93B1 UPF3A UPF3B USP10 USP2 USP43 USP51 USP8 UTRN VAPA VCF2 VDAC3 VPS35 VRK3 VSTM2L VWA3A VWA3B WDR13 WDR19 WDR31 WDR35 WDR38 WDR45B WDR49 WDR54 WDR73 WDR90 WDR93 WEE1 WFDC6 WHRN WLS WNK1 WWC1 XPNPEP3 XRN2 YWHAE ZBBX ZC2HC1A ZC2HC1C ZC3H6 ZCWPW1 ZDHHC1 ZDHHC11B ZFHX2 ZFHX3 ZKSCAN1 ZMYND10 ZNF106 ZNF273 ZNF3 ZNF33B ZNF396 ZNF440 ZNF474 ZNF487 ZNF606 ZNF664 ZNF688 ZNF704
Column: 12931_2020_1442_MOESM2_ESM.xlsx-Sheet1-Unnamed_12
Caption: Additional file 2

Genes (258): ADCY5 ADGRF5 AKAP7 AKR1B1 AMACR ANK2 ANKRD10 ANKRD12 ANKRD9 ANXA3 ANXA4 APLP2 AR ARHGAP18 ASCL3 ATP1A1 ATP1B1 ATP5F1B ATP5F1C ATP6AP2 ATP6V0A4 ATP6V0B ATP6V1A ATP6V1B1 ATP6V1C2 ATP6V1D ATP6V1F ATP6V1G1 ATP6V1G3 ATP7A AZGP1 B3GNT2 BCL2 BEST3 BIK BSND C11orf16 C12orf75 C1orf115 C9orf78 CADM1 CALM2 CCDC68 CD24 CD2AP CD9 CDH1 CEL CENPW CFTR CHD6 CIPC CLCNKA CLCNKB CLNK CMTM8 CNN3 COL8A1 COX5B COX6C COX7B COX8A COXFA4 CXCR4 DDAH2 DDX4 DGKI DHRS7 DMRT2 DOCK4 DST DUSP4 EMC10 ENC1 EPCAM ERLEC1 ERP29 ESRRG ETS2 ETV1 FAM24B FAM3B FAM43A FAT3 FGD6 FKBP5 FOXI1 FOXI2 FOXP1 FYB2 GABRB2 GAPDH GAS6 GNAS GOLM1 GPI GPRC5B GPT2 GSN GYG1 H3-3B HEPACAM2 HES6 HIGD1A HLA-A HMGB3 HMGN1 HSPB1 ID3 IDH2 IFNGR1 IGF1 IL6ST IMPA2 INPPL1 IQGAP2 ITIH5 ITPR2 ITPRID2 JAM3 KCNMA1 KIT KITLG KLHL23 KRT18 KRT7 KRT8 LAMB1 LDHA LDHB LDOC1 LGALS3 LIMCH1 LPGAT1 LTBP2 MACROH2A1 MAF MAGEF1 MAN2A1 MAP1LC3B MARCHF10 MCF2L MFSD6L MIF MOB3B MRPS10 MSI2 MT-ATP6 MT-ATP8 MT-CO1 MT-CO2 MT-CO3 MT-CYB MT-ND4 MT-ND4L MT-ND5 MT-ND6 MTHFD2L MTMR3 MYO6 NCALD NCAM1 NDUFB1 NDUFB2 NEDD4L NICOL1 NRIP3 NRP1 OS9 OXCT1 PACRG PARK7 PBX3 PCP4 PDE11A PDE1C PFDN2 PFKP PFN2 PHLDA1 PLCB4 PLCG2 PNPLA8 POSTN PPIA PPP1R12B PRDX2 PROX1 PSAP PSEN2 PTGER3 PTGS2 PTMA RAB13 RACGAP1 RALA RARRES2 RASSF6 RBL2 RCAN2 RNF152 SC5D SCARB2 SCG2 SCIN SCN9A SCNN1B SDC2 SEC11C SEMA3C SERPINI2 SIRT2 SLC16A7 SLC25A5 SLC2A12 SLC35F3 SLC43A2 SLC9A2 SMS SORBS2 SOX4 SRP14 ST14 ST3GAL6 ST8SIA6 STAP1 STMN1 SYNE2 SYT17 TBC1D1 TBC1D14 TBC1D4 TDRD3 TFCP2L1 TFPI THBS1 THEMIS2 TLE1 TMEM141 TMEM61 TMPRSS11E TMPRSS13 TMSB4X TMTC3 TPD52 TPM1 TUSC3 TWSG1 UPF3A UQCRFS1 USP53 VAMP3 VDAC1 WLS WWC1 ZNF503 ZNF681 ZNF750
Column: 12931_2020_1442_MOESM2_ESM.xlsx-Sheet1-Unnamed_15
Caption: Additional file 2

Genes (858): ABCA5 ABCC5 ABHD3 ABRAXAS2 ACBD3 ACBD5 ACBD7 ACIN1 ACO2 ACP1 ACSL6 ACSM4 ACTB ACTBL2 ACTG2 ADCY3 ADH5 ADIPOR1 AFF4 AFTPH AHCYL1 AHI1 AHSA1 AIG1 AKAP8L AKIRIN1 ALDOA ANK2 ANK3 ANO2 ANP32A ANP32E AP2M1 AP3B2 APBB1 APC APLP1 APLP2 APP APPL1 ARCN1 ARF1 ARHGAP5 ARHGEF12 ARHGEF28 ARL13B ARL3 ARL4A ARL6IP1 ARPC1A ARPC5L ATE1 ATF5 ATIC ATOX1 ATP10D ATP1A1 ATP1B1 ATP2B1 ATP2B3 ATP2C1 ATP5F1A ATP5F1B ATP5F1C ATP5MC3 ATP5MG ATP5MK ATP5PB ATP5PF ATP6AP2 ATP6V0B ATP6V1D ATP6V1E1 ATP6V1F ATXN7L3B AZI2 AZIN1 B3GNT2 BAZ2B BBS4 BCL11A BCL7A BIRC6 BLOC1S1 BMPR2 BRD2 BRD3 BRD8 BRPF1 BUD31 BZW2 C11orf97 C12orf43 C12orf57 C1QBP C6orf89 C7orf57 CACNB3 CACYBP CADM1 CALM1 CALM2 CALM3 CALR CAMTA1 CAPRIN1 CAPZA2 CARTPT CBR1 CBX1 CBX4 CCDC127 CCDC28B CCDC34 CCDC47 CCDC66 CCNL1 CCNL2 CCP110 CCT4 CCT5 CCT6A CCT7 CD2AP CDC37 CDC50A CDC5L CDH2 CDK11B CDKL2 CEBPG CELF1 CELF4 CEP126 CEP164 CEP250 CEP290 CEP83 CETN3 CFAP20 CFAP36 CFAP68 CFAP69 CHCHD10 CHD4 CHGA CHMP2A CHMP4B CHMP5 CHTOP CHUK CKAP5 CKB CLCN3 CLGN CLPTM1 CLPX CLSTN2 CLTA CMIP CMPK1 CNBP CNGA2 CNIH1 CNTN4 COPB1 COPB2 COPS2 COPS5 COX4I1 COX5A COX5B COX6B1 COX7A2 COX7C COX8A CPE CPLX1 CPLX2 CPSF2 CSNK1A1 CSNK1A1L CSNK2A3 CSPP1 CSTF3 CTBP1 CTCF CTR9 CUL1 CUL5 CUX1 CWC15 CYC1 CYSTM1 CYTH2 DAD1 DCDC2 DCTN1 DCTN3 DCX DDRGK1 DDX1 DDX3X DDX42 DDX5 DHX15 DHX36 DHX9 DICER1 DLG1 DNAJA1 DNAJA2 DNAJB12 DNAJB14 DNAJC10 DNAJC7 DNAJC8 DNAJC9 DNM1L DPY30 DRC1 DUSP11 DYNC1I2 DYNC1LI2 DYNLL1 DYNLL2 DYNLRB1 DYNLT1 DZIP1L EBF1 EBF2 EBF3 EBF4 EBNA1BP2 EEF1A2 EFCAB10 EFNA3 EFNA5 EIF1 EIF1B EIF3G EIF3I EIF4A2 EIF4E3 EIF4G2 EIF4G3 EIF5A ELAVL3 ELAVL4 ELOB ELOC EMC2 EMC4 EMC7 EML5 EMX2 ENKUR ENO1 EPB41L3 EPCAM EPHX4 EPN2 EPRS1 ERC1 ERGIC2 ERLEC1 ETF1 ETFA FAIM FAM13A FAM13C FAM177A1 FAM204A FAM50A FAM81A FAM81B FBXL5 FBXO9 FEZF1 FGF12 FIS1 FKBP2 FKBP3 FKBP4 FMN2 FNBP1L FSTL5 FUBP1 FUT8 FXR1 FYTTD1 G3BP2 GABARAPL2 GADL1 GCLM GDI1 GGNBP2 GLYR1 GNAL GNAO1 GNB1 GNG13 GNPDA2 GOLPH3 GPATCH8 GPI GPM6A GRAMD1C GRIPAP1 GRSF1 GSK3B GTF2A2 GTF2F1 GTF2H5 H1-4 H2AC25 H2AJ H2AX H2AZ1 H3-3B H3-5 HACD2 HAGH HBD HDAC2 HDLBP HECTD1 HELZ HERC1 HERPUD1 HINT1 HMGB1 HMGB2 HMGN3 HNRNPA2B1 HNRNPA3 HNRNPCL1 HNRNPF HNRNPH2 HNRNPH3 HNRNPM HNRNPR HNRNPU HP1BP3 HSP90AB1 HSP90B1 HSPA1L HSPA4 HSPA4L HSPA5 HSPA6 HSPA8 ID4 IFT20 IFT38 IFT43 IFT54 IFT74 IFT81 IFT88 IGF1R IGSF8 ILF2 INPP5F IP6K2 IRF2 IRF2BPL IVNS1ABP JAK1 JAKMIP1 KAT6A KCNC4 KCNMA1 KCNN2 KDM5B KHDRBS1 KIF1A KIF1B KIF3A KIF3B KIF5A KIF5B KIFAP3 KIFBP KLF7 KLHL5 KRAS KRCC1 LCORL LDHB LHX2 LIAS LIMCH1 LIMK2 LINGO1 LONP2 LRRN1 LUC7L LUC7L2 LZTFL1 MACF1 MACROD1 MACROH2A1 MANF MAP1A MAP1B MAP6 MAPK10 MAPKAP1 MAPT MARCHF7 MAT2B MAX MBNL2 MDH1 MDH2 MED19 MEF2A METAP2 METTL26 MFAP1 MGST3 MLF1 MLLT3 MORF4L1 MPC1 MPC2 MPP2 MRPL58 MRPS15 MRPS33 MSI2 MT1B MT1M MTPN MTREX MYCBP MYCBP2 MYEF2 MYO5A MYO6 MYT1L NAA35 NAPG NARS1 NBEA NCAM1 NCAM2 NDFIP1 NDUFA10 NDUFA12 NDUFA6 NDUFAB1 NDUFB11 NDUFB6 NDUFB7 NDUFB9 NDUFS1 NDUFS3 NDUFS4 NDUFS7 NDUFS8 NDUFV1 NDUFV3 NFE2L2 NFIX NIPBL NOL7 NONO NPTN NQO1 NRDC NRXN1 NSG1 NUFIP2 NUTF2 OAZ2 OCIAD1 ODAD4 ODF2 OGT OLA1 OLFM1 ORMDL3 OSBPL1A OSBPL8 OSBPL9 OSCP1 OTUD3 PACRG PAF1 PAFAH1B1 PAFAH1B3 PAK1 PAK3 PAPOLA PAXBP1 PBRM1 PCBP2 PCF11 PCMT1 PCOLCE2 PDAP1 PDCD10 PDCD5 PDCD6 PDE1C PDE4D PDE6D PDE7B PFN2 PGRMC1 PHAX PIK3C2A PJA2 PKIB PKM PKN2 PLEKHB1 PNISR PNN POLR2G PPA1 PPIG PPIL4 PPL PPM1A PPP1R14B PPP1R14C PPP1R1A PPP1R2 PPP2R2A PPP2R2B PPP2R3C PPP3CA PPP3CB PPP3R1 PPP4R3B PRDX1 PRDX2 PRP4K PRPF6 PRRC2B PRRC2C PRXL2A PRXL2B PSEN2 PSIP1 PSMA1 PSMA3 PSMA4 PSMA5 PSMA7 PSMB1 PSMB2 PSMB3 PSMB5 PSMB6 PSMC2 PSMC4 PSMC5 PSMC6 PSMD11 PSMD12 PSMD14 PSMD2 PSMD4 PSMD6 PSMD7 PSME4 PTEN PTN PTPRA PUF60 PURB R3HDM1 RAB10 RAB11A RAB11B RAB14 RAB1A RAB2A RAB5A RAB6A RAB6B RAB7A RABAC1 RABEP1 RABGAP1L RAD21 RALA RALBP1 RAN RANBP1 RAP1GDS1 RARG RASAL2 RASSF4 RBFOX2 RBM26 RBM28 RBM39 RBM42 RBM5 RBMS1 REEP1 RETREG1 REX1BD REXO2 RHOQ RIC8B RIMS3 RIOK3 RNF10 RNF11 RNF128 RNF182 RNF20 RNF214 RNF220 ROCK1 RPGRIP1L RPL10L RPL22L1 RPL26L1 RRP1 RSBN1 RSBN1L RSPH4A RSPH9 RTF2 RTN1 RTN4 RTRAF RUFY2 RUFY3 RWDD1 S100A13 S100A5 SAFB SAP18 SBNO1 SCFD1 SCG3 SCG5 SCN9A SDC2 SDHB SEC61B SEC62 SELENOK SELENOS SEMA7A SERBP1 SERPINE2 SESN3 SF3A3 SF3B1 SF3B2 SF3B6 SFPQ SGPL1 SGTB SH3GLB1 SHOC2 SINHCAF SLAIN2 SLC12A2 SLC16A11 SLC17A6 SLC25A3 SLC25A4 SLC25A5 SLC27A2 SLC30A9 SLC35B1 SLC39A6 SLC4A4 SLMAP SLTM SMARCA4 SMARCA5 SMARCC2 SMC1A SMC3 SMDT1 SMS SNAP25 SNCA SNRNP200 SNRNP70 SNRPB SNRPD3 SNRPF SNW1 SNX2 SNX3 SNX6 SOCS2 SOD1 SOD2 SON SPA17 SPAG9 SPCS1 SPCS2 SPEF2 SPOP SPTBN1 SRGAP1 SRP54 SRPK2 SRPRA SRRM1 SRRM2 SRSF1 SRSF10 SRSF2 SSRP1 SSU72 SSX2IP STAU2 STIP1 STMN1 STMN2 STMN3 STMN4 STOM STOML3 STRBP STX2 SUB1 SUCLG1 SUCO SUDS3 SUGT1 SUMO1 SUMO2 SUN1 SUPT16H SYNCRIP SYT1 SYT11 SYT2 TALDO1 TARS3 TAX1BP1 TCEA1 TCF25 TCP1 TENM2 TESC THOC2 THRA THRAP3 TIMM8B TIPRL TM9SF2 TM9SF3 TMBIM6 TMED10 TMEM256 TMEM258 TMEM50A TMEM63B TMEM64 TMOD2 TMPO TMX3 TNRC6A TOM1 TOMM70 TOP1 TOP2B TPD52L2 TRA2B TRAPPC4 TRIM37 TRIP12 TSG101 TSHZ2 TSLIG3B TSN TSPAN3 TSPAN7 TTC21A TTLL6 TTLL7 TUBA1A TUBA1B TUBA1C TUBA4A TUBB TUBB4B TUSC3 TXNL1 TXNRD1 U2SURP UBA52 UBAP2L UBB UBC UBE2B UBE2D3 UBE2K UBE2N UBE2Q1 UBE3A UBL3 UBN1 UBTF UGT2B15 UNCX UQCRC1 UQCRC2 UQCRHL USP1 USP21 USP3 USP33 VAMP2 VAPA VAPB VCF1 VCP VGLL4 VPS35 WAC WASF2 WBP4 WDR33 WDR54 WTAP XRN2 YBX1 YME1L1 YPEL3 YWHAE YWHAH YWHAQ ZBTB38 ZBTB7A ZC3H14 ZCCHC7 ZCRB1 ZFAND5 ZFR ZMAT2 ZMIZ1 ZMYND11 ZNF106 ZNF148 ZNF385B ZNF608 ZNF644 ZNF664 ZNF8 ZRANB2
Column: 12931_2020_1442_MOESM2_ESM.xlsx-Sheet1-Unnamed_18
Caption: Additional file 2

Genes (557): AAK1 ABRACL ACAP1 ACTB ACTR2 ACTR3 ADAR ADGRE5 AKAP13 ALOX5AP ANAPC5 ANKRD12 ANKRD36 ANP32E APBB1IP APOBEC3C APOBEC3G APOBR APOL6 ARGLU1 ARHGAP15 ARHGAP30 ARHGAP9 ARHGDIB ARL4C ARL6IP5 ARPC1B ARPC2 ARPC3 ARPC5 ASXL2 ATF7IP ATG12 ATM ATP5F1E B2M BAG5 BCL11B BIN2 BIRC3 BIRC6 BLOC1S1 BRD2 BRD9 BTG1 BTN3A1 BTN3A2 BUB3 C12orf57 C6orf62 C9orf78 CALCOCO2 CAMK4 CAP1 CAPN7 CAPZA1 CAPZB CARD8 CASP4 CASP8 CBX3 CCDC69 CCDC88C CCL4 CCL5 CCND2 CCNL1 CCR5 CD164 CD2 CD226 CD247 CD37 CD3D CD3E CD3G CD44 CD46 CD47 CD48 CD52 CD53 CD69 CD7 CD84 CD8A CD8B CD96 CD99 CDC42 CDC42EP3 CDC42SE1 CDC42SE2 CDK11A CDKN1B CDV3 CELF2 CENPC CEP350 CFL1 CGGBP1 CHURC1 CKLF CLEC2B CLEC2D CLIC1 CLK1 CNBP CNN2 COMMD6 CORO1A COTL1 COX17 CPNE1 CRBN CTSW CXCR4 CXCR6 CYBA CYLD CYP20A1 CYTH1 CYTIP DAZAP2 DDIT4 DDX17 DDX18 DDX23 DDX24 DDX39B DDX5 DDX6 DENND2D DHRS7 DHX36 DIAPH1 DIDO1 DMTF1 DNAJB14 DNAJC19 DNMT1 DOCK10 DOCK8 DRAP1 EEF1B2 EIF1 EIF2S3 EIF4A2 ELF1 EMB EML4 EMP3 EPB41 EPC1 ERAP1 ERICH1 ETS1 EVI2A EVI2B EVL FAM107B FAM111A FAU FGFR1OP2 FNBP1 FNBP4 FRG1 FUS FXYD5 FYB1 FYN FYRD1 GBP5 GIMAP1 GIMAP4 GIMAP7 GLIPR1 GMFG GNAI2 GNLY GOLGA8A GOLGA8B GPR171 GPRIN3 GRAP2 GRB2 GSTK1 GTF3A GUK1 GZMA H1-10 H2AZ2 H4C3 HCLS1 HCST HELZ HLA-A HLA-B HLA-C HLA-E HLA-F HLA-G HMGB1 HNRNPA3 HNRNPDL HNRNPH1 HNRNPH3 HOPX HP1BP3 ID2 IDS IER2 IFI16 IFITM1 IFITM2 IKZF1 IKZF3 IL16 IL2RG IL32 IL7R IMP3 IQGAP1 IRF1 IRF2 IRF3 ISCU ITGA1 ITGA4 ITGAE ITGAL ITGB2 ITM2A ITSN2 IVNS1ABP JAK1 JAML JUN KDM5A KLF6 KLRB1 KLRC1 KLRD1 KMT2A KMT2E KRI1 KRIT1 KRR1 LAPTM5 LASP1 LBH LBR LCK LCP1 LCP2 LDHA LEPROTL1 LGALS1 LIMD2 LNPEP LPIN2 LSM14A LSM8 LSP1 LTB M6PR MACF1 MAF MAP1LC3B MAP4 MARCHF7 MAT2B MBD4 MBNL1 MBP MCL1 MDM4 MED4 MIER1 MLLT6 MOB1A MPHOSPH8 MRFAP1L1 MSL1 MSN MT-ND2 MYBL1 MYH9 MYL12A MYL12B MYO1F MYSM1 N4BP2L2 NAP1L4 NCKAP1L NCOR2 NDUFA3 NKG7 NKTR NOL8 NOP10 NR3C1 NRBP1 NUB1 NUFIP2 NUP50 OGA OPTN ORMDL1 OSBPL8 OST4 OSTF1 OXNAD1 PAG1 PAIP2 PAK2 PARP1 PARP4 PARP8 PARVG PBXIP1 PCBP1 PCF11 PCSK7 PDCD10 PDCD4 PDE7A PET100 PFN1 PGK1 PHF11 PIK3R1 PIP4K2A PJA2 PLAAT4 PLP2 PNISR PNN PNRC1 PNRC2 POLE3 POLR2B PPIA PPIB PPIP5K2 PPM1K PPP1CA PPP1R12A PPP1R15A PPP1R2 PPP2R5C PPP4R3A PPWD1 PRMT2 PRNP PRP4K PRPF3 PRPF38B PRRC2C PSMB9 PSME1 PSME2 PTP4A2 PTPN1 PTPN22 PTPN7 PTPRC PYHIN1 RAB27A RABAC1 RAC2 RAD21 RAP1A RAP1B RASAL3 RASSF5 RBL2 RBM3 RBMS1 RCAN3 RCSD1 RESF1 REX1BD RGS1 RGS10 RHOA RNASEH2B RNF149 RNF19A RNF213 ROCK1 RORA RPL10 RPL14 RPL18A RPL19 RPL21 RPL23A RPL27 RPL28 RPL30 RPL32 RPL36A RPL36AL RPL38 RPL39 RPLP2 RPS10 RPS15 RPS15A RPS16 RPS19 RPS25 RPS26 RPS27 RPS27A RPS29 RPS6KA3 RUNX3 S100A10 S100A4 SAMD9 SAMD9L SAP30BP SARAF SCAF11 SCML4 SECISBP2 SELENOF SELENOK SEMA4D SEPTIN1 SEPTIN6 SEPTIN7 SEPTIN9 SETX SF3B1 SH3BGRL3 SH3KBP1 SHOC2 SIRAL2 SKAP1 SLA SLC38A1 SLFN12L SLFN5 SMAP2 SMCHD1 SNRPB SNRPB2 SNRPD2 SNX1 SNX6 SON SOS1 SP100 SPCS2 SPCS3 SPN SPOCK2 SRGN SRSF10 SRSF2 SRSF4 SRSF5 SRSF7 SSR2 STAT1 STK17A STK17B STK4 SUB1 SUN2 SVIP SYNRG TACC1 TAF1D TAF7 TAGLN2 TANK TAOK3 TAPBP TBC1D10C TBCB TC2N TERF2IP TES TGOLN2 TIAL1 TLN1 TMA7 TMED4 TMEM14B TMEM50A TMEM50B TMOD3 TMPO TMSB10 TMSB4X TMX4 TNFAIP8 TNFSF14 TNIP1 TNRC6B TOMM7 TOX4 TPM3 TPM4 TPT1 TRA2A TRAF3IP3 TRAM1 TRIM14 TRIM38 TRMT112 TRMT13 TSC22D3 TSEN54 TTC14 TUG1 TUT4 TUT7 TXNIP UBA52 UBE2D2 UBE2I UBE2L3 UBL5 UFM1 USP15 USP16 USP33 VAMP2 VIM WAS WDR1 WDR82 WIPF1 WNK1 WTAP XAF1 XCL1 XPC XRN1 YWHAB YWHAZ ZBED5 ZC3H18 ZFP36L2 ZNF207 ZNF217 ZNF683 ZNF706 ZNF791 ZNF91 ZRANB2 ZRSR2
Column: 12931_2020_1442_MOESM2_ESM.xlsx-Sheet1-Unnamed_21
Caption: Additional file 2

Genes (196): ACP5 ACTR2 ADAM28 ADCY7 ADGRE5 AIF1 ANXA5 AP1S2 APOBR ARHGAP30 ARL6IP5 ARPC1B ARPC2 ARPC5 ATF5 ATP5F1E ATP5MK ATP6AP1 B2M BANK1 BST2 C1QA C1QB C1orf162 CAPG CCDC50 CCDC88A CD74 CD83 CEP170 CFL1 CIITA CLEC7A CNTLN CORO1A CORO1C COTL1 COXFA4L3 CPVL CSF2RA CSF3R CST3 CTSB CTSD CTSH CTSL CTSS CTSZ CXCR4 CYBA CYBB CYRIB CYTH4 DBNL DDX21 DOCK8 DSE DUSP1 EEF1D EMP3 EVI2B FCER1G FEZ2 FGD2 FGL2 FILIP1L FTH1 FTL GBP4 GLIPR1 GNAI2 GPR183 GPX1 GRK3 GRN HAVCR2 HCLS1 HLA-B HLA-C HLA-DMA HLA-DMB HLA-DOA HLA-DPA1 HLA-DPB1 HLA-DQA1 HLA-DQA2 HLA-DQB1 HLA-DQB2 HLA-DRA HLA-DRB1 HLA-DRB5 HLA-E IFNGR1 IGSF6 IL17RA ITGA4 ITGB2 JAML KCTD12 KLF6 LAIR1 LAP3 LAPTM5 LCP1 LGALS1 LGALS9 LILRB1 LIMS1 LITAF LMNA LPAR6 LRRK2 LST1 LYZ MAFB MEF2A MEF2C MGAT1 MNDA MS4A1 MS4A6A MTDH MYL6 MYO1F NAP1L1 NCF2 NCKAP1L NPC2 NR4A3 OAZ1 OGFRL1 PARP14 PEA15 PECAM1 PIK3AP1 PLAUR PLEK PLEKHO1 PLIN2 PLXDC2 PLXNC1 PNRC1 POU2F2 PPT1 PRAM1 PSAP PSME2 PTAFR PTPRC PYCARD QKI RASSF2 RGS1 RGS10 RGS2 RNASE6 RNASET2 RPL11 RPN2 RPS11 RPS23 SAMHD1 SCO2 SDCBP SERPINB9 SGK1 SH3BP2 SIRPA SKAP2 SLC2A3 SLC8A1 SNX10 SPEN SRGN SYK TGFBI TIMP1 TLR1 TLR6 TMSB10 TMSB4X TNFRSF1B TNFSF13B TPI1 TPM3 TPM4 TRIM38 TYMP TYROBP VASP VIM VMP1 WARS1 YWHAB ZEB2 ZFP36
Column: 12931_2020_1442_MOESM2_ESM.xlsx-Sheet1-Unnamed_24
Caption: Additional file 2

Genes (12): APOE CAPG CD52 DTNBP1 KIT LAPTM5 SLC45A3 SPACA9 SRGN TYROBP VIM VWA5A
Column: 12931_2020_1442_MOESM2_ESM.xlsx-Sheet1-Unnamed_27
Caption: Additional file 2

Paper: PMC7389881
